Gene lists read by software from the paper's tables and supplementary files (Rummagene). Names were converted to human gene symbols, whatever the organism studied; row order is not kept.

Genes (5): CCL2, CRP, GDF15, IL6, MMP9
Column: fmicb-16-1723816.nxml-TABLE_1-Markers; fmicb-16-1723816.nxml-TABLE_2-Markers; fmicb-16-1723816.nxml-TABLE_3-Markers; fmicb-16-1723816.nxml-TABLE_4-Markers; fmicb-16-1723816.nxml-TABLE_5-Markers

Paper: PMC12893721
